Paper: PMC5148847
Source: Rummagene, which extracts columns of genes from supplementary tables. Genes are given as human symbols even where the study used another organism, and not in the table's order.

Column: 12864_2016_3368_MOESM6_ESM.xlsx-Sheet1-Gene
Genes (10): ASIP, DEFB103A, FGF5, KRT71, MC1R, MITF, MLPH, PMEL, RSPO2, TYRP1

Column: 12864_2016_3368_MOESM5_ESM.xlsx-Sheet1-Gene
Genes (13): MT-ATP6, MT-ATP8, MT-CO1, MT-CO2, MT-CO3, MT-CYB, MT-ND1, MT-ND2, MT-ND3, MT-ND4, MT-ND4L, MT-ND5, MT-ND6
